Source: Rummagene, which extracts columns of genes from supplementary tables. Genes are given as human symbols even where the study used another organism, and not in the table's order.

Genes (5): BEX3, OAT, LAPTM4A, DNAJB6, SYNCRIP
Column: 1471-2407-12-509-S8.pdf-1-Unnamed_5
Caption: to predict additional transcripts that could be edited by APOBEC1. Finally, a list of 3**8**  Additional file 8Manual checking of possible APOBEC1 RNA-editing targets altering RT with greater SBS frequencies in cancer than in healthy cells (L-SAGE)  Click here for file

Genes (17): GAPDH, ENO1, HSPA8, CALM2, ALB, RPS6, RPS4X, TPI1, FTL, VIM, TPT1, RPL7A, LDHA, TMSB4X, FTH1, ATP5F1A, ALDOA
Column: 1471-2407-12-509.nxml--Gene
Caption: For each of the **1**  Testing SBS frequency equality in healthy (H) and cancer (C) cells for the 17 mRNA selected by Brulliard, M. et al. (2007)GAPDHVIMENO1HSPA8TPT1ATP5A1FTLTPI1ALDOALDHAFTH1RPS4XRPL7ARPS6CALM2TMSB4XALB

Genes (8): RB1, USP25, CDC50A, B2M, ATF2, APP, SERINC1, SELENOF
Column: 1471-2407-12-509-S9.pdf-0-Gene_Symbol
Caption: had a 17 base NlaIII tag that overlapped the APOBEC1 editing site (Additional file **9**)  Additional file 9Manual checking of possible APOBEC1 RNA-editing targets altering RT with greater SBS frequencies in cancer than in healthy cells (Tag-seq)  Click here for file

Genes (9): PRRC2B, DHX36, SLC35B1, CCDC14, FARSB, VPS50, ALG13, CCNY, CYFIP2
Column: 1471-2407-12-509-S9.pdf-6-CPNE1

Paper: PMC3522053
